Paper: PMC11167890
Gene lists read by software from the paper's tables and supplementary files (Rummagene). Names were converted to human gene symbols, whatever the organism studied; row order is not kept.

Column: 12967_2024_5353_MOESM1_ESM.pdf-5-Antibody_description
Genes (5): CD68, CTHRC1, IL1B, POSTN, TNF
